Source: Rummagene, which extracts columns of genes from supplementary tables. Genes are given as human symbols even where the study used another organism, and not in the table's order.

Genes (15): ADAMTS9 BCL6 CDKN1A CEBPD EMP1 FCGR2A MPZL2 NFKBIZ PNP SLC11A1 SLCO4A1 SRGN STC1 YBX3 ZFP36
Column: thnov15p5153s1.pdf-1-Gene_name

Genes (14): CD93 CLEC2B COL4A1 CXCL2 GADD45B IL1R2 IL4R IRAK3 LRRC32 PLSCR1 RELL1 SOCS3 TEAD4 TNFRSF10D
Column: thnov15p5153s1.pdf-1-Gene_name_1

Genes (13): ADAMTS1 BTG2 C1R DLL4 GBP2 GPR4 ICAM1 IFITM2 IL1B S100A9 SECTM1 SLA THBD
Column: thnov15p5153s1.pdf-1-Gene_name_2

Genes (14): AMY2A ANGPT2 BAG3 CACNA2D4 CD14 CDK2 CDKN1A CFB CISH CMTM7 CSF2RB CSF3 CXCL2 CXCL3
Column: thnov15p5153s1.pdf-2-Gene_name

Genes (14): DTL FCGR2A FCGR3A FCGR3B GADD45A GADD45B GPR37 HCK HSPB1 ICAM1 IFITM2 IFITM3 IGFBP4 IL18R1
Column: thnov15p5153s1.pdf-2-Gene_name_1

Genes (14): IL1B IL1R2 IL33R IL4R IL6 KRT19 LCN2 LDB3 LY96 LYZ MGAM MS4A4A MUC5B OSMR
Column: thnov15p5153s1.pdf-2-Gene_name_2

Genes (13): PDLIM1 PLBD1 PLP1 PNP RAC2 S100A8 S100A9 SERPINH1 SIGLEC7 SOCS3 TGM2 TNFRSF1A YBX3
Column: thnov15p5153s1.pdf-2-Gene_name_3

Paper: PMC12036864
